Paper: PMC9231435
Source: Rummagene, which extracts columns of genes from supplementary tables. Genes are given as human symbols even where the study used another organism, and not in the table's order.

Column: Table_1.xlsx-Supplementary_Table_3-Supplementary_Table_3_Summary_of_67_recognized_necroptosis-related_genes; Table_1.xlsx-Supplementary_Table_5-Supplementary_Table_5_The_expression_of_67_NRGs_in_patients_with_or_without_gliomas; Table_1.xlsx-Supplementary_Table_6-Supplementary_Table_6_The_prognostic_values_of_67_NRGs_in_patients_with_glioma
Caption: as the external validation datasets. The clinical data of these datasets are available in **Supplementary Tables 1, 2**  Click here for additional data file
Genes (67): ALK, APP, ATRX, AXL, BACH2, BCL2, BCL2L11, BNIP3, BRAF, CASP8, CD40, CDKN2A, CFLAR, CYLD, DIABLO, DNMT1, EGFR, FADD, FAS, FASLG, FLT3, GATA3, HAT1, HDAC9, HSP90AA1, HSPA4, ID1, IDH1, IDH2, IPMK, ITPK1, KLF9, LEF1, MAP3K7, MAPK8, MLKL, MPG, MYC, MYCN, OTULIN, PANX1, PLK1, RIGI, RIPK1, RIPK3, RNF31, SIRT1, SIRT2, SIRT3, SLC39A7, SPATA2, SQSTM1, STAT3, STUB1, TARDBP, TERT, TLR3, TNF, TNFRSF1A, TNFRSF1B, TNFRSF21, TNFSF10, TRAF2, TRIM11, TSC1, USP22, ZBP1

Column: Table_1.xlsx-Supplementary_Table_4-Supplementary_Table_4_The_primer_sequences_for_qRT-PCR
Caption: as the external validation datasets. The clinical data of these datasets are available in **Supplementary Tables 1, 2**  Click here for additional data file
Genes (12): ARHGAP12, CALN1, FAM171A1, GAPDH, H2AX, IDI1, NRG3, PHF11, PPM1M, PTDSS1, SCYL2, SEMA4G

Column: Table_1.xlsx-Supplementary_Table_7-Supplementary_Table_7_Spearman_correlation_analysis_of_the_67_necroptosis-related_genes
Caption: as the external validation datasets. The clinical data of these datasets are available in **Supplementary Tables 1, 2**  Click here for additional data file
Genes (66): ALK, APP, ATRX, AXL, BACH2, BCL2, BCL2L11, BNIP3, BRAF, CASP8, CD40, CDKN2A, CFLAR, CYLD, DIABLO, DNMT1, EGFR, FADD, FAS, FASLG, FLT3, GATA3, HAT1, HDAC9, HSP90AA1, HSPA4, ID1, IDH1, IDH2, IPMK, ITPK1, KLF9, LEF1, MAP3K7, MAPK8, MLKL, MPG, MYC, MYCN, OTULIN, PANX1, PLK1, RIGI, RIPK1, RIPK3, RNF31, SIRT1, SIRT2, SIRT3, SLC39A7, SPATA2, SQSTM1, STAT3, STUB1, TARDBP, TERT, TLR3, TNF, TNFRSF1A, TNFRSF1B, TNFSF10, TRAF2, TRIM11, TSC1, USP22, ZBP1

Column: Table_1.xlsx-Supplementary_Table_7-Unnamed_1
Caption: as the external validation datasets. The clinical data of these datasets are available in **Supplementary Tables 1, 2**  Click here for additional data file
Genes (66): ALK, APP, ATRX, AXL, BACH2, BCL2, BCL2L11, BNIP3, BRAF, CASP8, CD40, CDKN2A, CFLAR, CYLD, DIABLO, DNMT1, EGFR, FAS, FASLG, FLT3, GATA3, HAT1, HDAC9, HSP90AA1, HSPA4, ID1, IDH1, IDH2, IPMK, ITPK1, KLF9, LEF1, MAP3K7, MAPK8, MLKL, MPG, MYC, MYCN, OTULIN, PANX1, PLK1, RIGI, RIPK1, RIPK3, RNF31, SIRT1, SIRT2, SIRT3, SLC39A7, SPATA2, SQSTM1, STAT3, STUB1, TARDBP, TERT, TLR3, TNF, TNFRSF1A, TNFRSF1B, TNFRSF21, TNFSF10, TRAF2, TRIM11, TSC1, USP22, ZBP1

Column: Table_1.xlsx-Supplementary_Table_10-Supplementary_Table_10_Prognostic_analysis_of_1866_subtype-related_genes_using_a_univariate_Cox_regression_model
Caption: as the external validation datasets. The clinical data of these datasets are available in **Supplementary Tables 1, 2**  Click here for additional data file
Genes (1736): AAGAB, AAR2, ABCB7, ABCF2, ABCG1, ABCG2, ABHD6, ABI1, ACADS, ACADSB, ACBD5, ACE, ACKR3, ACOT2, ACP2, ACSBG1, ACSF2, ACSL3, ACSS3, ACTL6B, ACTN1, ACTN4, ACTR1A, ACTR3, ACVR2B, ADAM17, ADAM19, ADAM9, ADARB2, ADCY5, ADCY6, ADGRL2, ADGRL4, ADPRS, ADRA1D, ADSS2, AEN, AFAP1L1, AFF2, AFF3, AGK, AGPAT2, AGPAT5, AGTRAP, AIDA, AK2, AK4, AKAP6, AKAP8, AKT1, AKT1S1, ALAS1, ALCAM, ALDH16A1, ALDH5A1, ALG1, ALKBH7, ALS2, AMER2, AMER3, AMOTL2, ANAPC11, ANGPT2, ANKLE2, ANKMY2, ANKRD16, ANKRD26, ANKRD28, ANKRD46, ANO6, ANTXR2, ANXA7, AP1M1, AP2S1, AP3B1, APOBEC3G, ARAP3, ARF6, ARFGAP3, ARFGEF1, ARFGEF3, ARFIP1, ARHGAP12, ARHGAP24, ARHGAP29, ARHGEF1, ARIH2, ARK2C, ARL13B, ARL2BP, ARL4A, ARL5B, ARMC6, ARMC9, ARMCX2, ARPP19, ARPP21, ARRB1, ARSJ, ARSK, ARX, ASAP2, ASB1, ASB13, ASCC1, ASCC2, ASIP, ASNS, ASPDH, ASPHD2, ASRGL1, ATAD1, ATAD3A, ATAT1, ATCAY, ATE1, ATF7-NPFF, ATP10D, ATP13A1, ATP2A2, ATP5F1D, ATP5F1E, ATP5MF, ATP5PB, ATP6AP2, ATP6V0A2, ATP6V1G2, ATP8A1, ATRAID, AUP1, AVPI1, B3GALNT1, B3GALNT2, B3GALT1, B3GLCT, B3GNT9, B4GALT5, B9D2, BANF1, BASP1, BAX, BAZ1B, BBS9, BCAP29, BCAT1, BCAT2, BCCIP, BCL2L12, BCL6B, BCL7A, BCL7C, BDH1, BEX1, BEX2, BEX4, BFAR, BICD1, BIN1, BLM, BMAL1, BMP2, BNIP1, BRD4, BRI3, BRINP1, BRSK2, BSG, BTBD2, BTBD6, BTN3A1, BTN3A3, BUD31, BZW1, C10orf88, C14orf132, C19orf12, C19orf18, C19orf25, C19orf53, C1orf159, C1orf174, C1orf53, C1orf54, C8orf76, CA10, CAAP1, CACNA1A, CACNA2D1, CACNA2D2, CACNG2, CACUL1, CAD, CADPS, CALCRL, CALD1, CALN1, CAMK2D, CAMK2G, CAMSAP3, CAND1, CANT1, CANX, CAPG, CAPN1, CAPN2, CAPRIN2, CARD19, CARM1, CARMIL1, CARS1, CASP2, CASP3, CAST, CBARP, CBFA2T3, CBFB, CBLN1, CBR4, CBX7, CBY1, CCDC102B, CCDC107, CCDC124, CCDC126, CCDC24, CCDC40, CCDC86, CCDC92B, CCNL2, CCNY, CCNYL1, CCSER2, CD274, CD58, CD93, CD99, CDC23, CDC37, CDC37L1, CDC42EP3, CDH2, CDH22, CDH4, CDH5, CDH6, CDHR1, CDIP1, CDK13, CDK6, CDK7, CDR2, CEBPD, CELF3, CEMIP2, CENPO, CERS2, CERT1, CFLAR, CGNL1, CGREF1, CHAC1, CHCHD1, CHD1, CHGB, CHLSN, CHMP2A, CHPF, CHPF2, CHRNA4, CHST1, CHST10, CHST15, CHST7, CIAO2A, CIAPIN1, CINP, CISD1, CITED2, CKAP2, CKLF, CKMT1B, CLASP2, CLCC1, CLDN12, CLDN5, CLDND2, CLGN, CLIP4, CLPP, CLPTM1, CLPTM1L, CNNM2, CNOT12, CNR1, CNRIP1, CNTN1, COA7, COBLL1, COG5, COMMD4, COPB1, COPE, COPS6, COQ4, COQ8A, COQ8B, CORO2B, CORO7, COX15, COX19, COX20, COX6A1, COX6B1, CPEB1, CPEB2, CPEB3, CPNE4, CPNE8, CPTP, CRCP, CREB3L1, CREB3L4, CREB5, CRK, CRTAC1, CRY1, CRY2, CSMD3, CSNK1A1, CSNK1G2, CST3, CSTB, CSTF1, CSTF2T, CTBP2, CTIF, CTNNA1, CTNNB1, CTNND1, CTTNBP2, CTTNBP2NL, CUL1, CUL2, CUL4A, CUL7, CXXC4, CXXC5, CYCS, CYREN, CYTH1, CYTH3, CYYR1, CZIB, DAG1, DAPK3, DCBLD1, DCHS1, DCPS, DDA1, DDR1, DDX23, DDX25, DEGS1, DENND2B, DENR, DGKI, DHDDS, DHFR, DHRS11, DHTKD1, DHX15, DHX35, DHX37, DIAPH1, DIAPH2, DIP2C, DIPK2B, DLC1, DLD, DLGAP1, DLGAP4, DLST, DMPK, DMWD, DNAAF9, DNAJA3, DNAJB12, DNAJB6, DNAJC10, DNAJC12, DNAJC2, DNALI1, DNASE1L2, DNM2, DNM3, DNMT1, DOCK10, DOCK6, DOK1, DOK5, DOLK, DPAGT1, DPF3, DPP10, DPP3, DPP7, DPP9, DPY19L1, DPY19L3, DPYSL4, DPYSL5, DRAM1, DRAXIN, DRG2, DSCAML1, DSEL, DTYMK, DUSP26, DUSP4, DUSP6, DXO, DZIP3, ECD, ECE1, ECI1, EEF1AKMT1, EEF1AKMT2, EFNA3, EFNB2, EFS, EI24, EID2, EIF2AK1, EIF2AK2, EIF3G, EIF3I, EIF3K, EIF4EBP2, EIF4G2, EIF4H, EIF5, ELAC2, ELAVL1, ELFN2, ELL, ELMO1, ELN, ELOA, ELOVL2, EMC1, EMC10, EMC6, EML4, ENPP4, ENTPD5, EPB41L3, EPC1, EPDR1, EPHA10, EPHB1, EPOP, EPS15L1, ERAL1, ERAP1, ERBB2, ERCC1, ERCC2, ERGIC1, ERI3, ERP44, ESYT1, ETF1, ETHE1, ETV6, EVA1B, EVC, EXOSC8, EXT2, EXTL2, EXTL3, F2R, FAABTP, FAAP20, FAF1, FAIM2, FAM107B, FAM110B, FAM117B, FAM120A, FAM120AOS, FAM133A, FAM13A, FAM13C, FAM149B1, FAM167A, FAM171A1, FAM171A2, FAM171B, FAM174C, FAM219A, FAM220A, FAM222A, FAM3C, FAM43A, FAM50B, FAM91A1, FANCF, FAR2, FASTK, FASTKD2, FAXC, FBH1, FBL, FBLL1, FBLN7, FBXL2, FBXL5, FBXO6, FBXW2, FCGRT, FCHSD2, FEM1C, FERMT1, FERMT2, FERRY3, FES, FEZ2, FGF12, FGF13, FGF9, FKBP1A, FKRP, FLCN, FLII, FLNA, FLNB, FLOT2, FLRT1, FMC1, FNDC3B, FOXG1, FOXJ3, FOXP1, FREM2, FRMD3, FRMD4A, FRMD5, FRMD8, FRY, FSD1L, FUT9, FUZ, FYCO1, FYTTD1, FZD3, FZD4, GABBR1, GABRA3, GABRB3, GALK1, GALNT13, GALNT2, GALNT9, GAMT, GANAB, GAREM2, GARNL3, GARRE1, GARS1, GATAD2A, GBF1, GCC1, GDI2, GDPD1, GEMIN7, GFRA1, GGCX, GHITM, GIMAP2, GLB1, GLI3, GMEB2, GNA12, GNAI1, GNAL, GNAO1, GNAS, GNB2, GNG5, GOLPH3, GON7, GPATCH1, GPC1, GPI, GPR158, GPR162, GPR173, GPR27, GPR3, GPR37, GPR85, GPS2, GPX4, GPX7, GRAMD1B, GRB10, GRIA2, GRID1, GRID2, GRIK1, GRIK4, GRPEL2, GSDMD, GSE1, GSK3A, GSTA4, GSTCD, GSTM4, GTF2H3, GTF2IRD1, GTF3A, GTPBP10, GTPBP4, H2AX, H2AZ2, H6PD, HAUS1, HAUS2, HBP1, HDAC1, HDAC4, HDAC5, HEG1, HERPUD2, HIF1AN, HIGD2A, HIPK2, HIVEP1, HLCS, HMG20B, HMGCL, HMGCLL1, HMGN2, HMGXB3, HMX1, HNRNPH3, HNRNPK, HNRNPU, HOMER3, HP1BP3, HRH1, HS2ST1, HSD17B10, HSF2BP, HSP90B1, HSPA5, HSPE1, HSPG2, HUS1, HYCC1, ICMT, IDI1, IER5, IFI27L1, IFI44, IFT43, IFT81, IGDCC4, IGFLR1, IGSF21, IKZF5, IL1RAP, IL1RAPL1, ILK, IMMT, INA, ING3, INO80E, INSYN2A, INTS11, IPMK, IQGAP1, IQGAP2, IRAK2, IRF2BPL, IRF3, IRF7, IRS2, IRX2, ISOC2, ITGA1, ITGA2, ITGA7, ITGB3BP, ITM2A, ITPA, ITPRID2, ITPRIP, ITPRIPL2, JAG1, JAKMIP3, JAM3, JOSD2, JPH3, JPH4, KANSL3, KATNIP, KBTBD2, KCNB1, KCNF1, KCNH8, KCNIP1, KCNIP3, KCNJ9, KCNK3, KDR, KHDRBS1, KHNYN, KIAA0753, KIAA1614, KIAA2013, KIF13A, KIF1A, KIF21B, KIF26A, KIFBP, KLF16, KLF3, KLF6, KLHL26, KLHL27, KLHL29, KLHL32, KLHL4, KMT5C, KPNA4, KRT10, KSR2, LAMA2, LAMA5, LAMB3, LAMC1, LAMP1, LAMTOR2, LAMTOR4, LAMTOR5, LARP1, LARP4, LARP4B, LASP1NB, LATS2, LCLAT1, LCOR, LDB1, LDOC1, LEF1, LENG1, LGALS8, LGALSL, LGR4, LHFPL6, LIMS1, LIN7A, LMO4, LMTK1, LPP, LRATD1, LRCH1, LRCH2, LRFN3, LRIG1, LRPAP1, LRRC2, LRRC20, LRRC4, LRRC59, LRRC75A, LRRC8A, LRRCC1, LRRFIP1, LRRTM4, LSG1, LSM10, LSM4, LSM7, LTN1, LTV1, LZIC, LZTS1, MAD2L2, MAEA, MAFK, MAGEH1, MAGEL2, MAGOH, MAP3K20, MAPK10, MAPK1IP1L, MAPK8, MAPT, MARCHF1, MARCHF5, MAST1, MATCAP2, MATN2, MBD2, MBOAT7, MCAT, MCC, MCCC1, MCF2, MCF2L2, MCM4, MCOLN1, MCRIP2, MDGA2, MEN1, METTL8, MEX3B, MFSD8, MGAT4B, MGST2, MIB2, MICOS13, MICU1, MID1, MIER2, MINDY3, MIOS, MLEC, MMRN2, MMS19, MN1, MOB3B, MOB3C, MOCS3, MOGS, MORN4, MOSPD3, MPI, MPPED2, MRPL34, MRPL40, MRPL55, MRPL58, MRPS10, MRPS12, MRPS15, MRPS16, MRPS24, MRPS26, MRS2, MRTO4, MSRB1, MSRB2, MSX1, MT-ATP6, MT-CO2, MT-CO3, MT-CYB, MT-ND3, MT-ND4, MT-ND4L, MT1E, MT1M, MT3, MTHFD1, MTMR7, MTNAP1, MTPAP, MTPN, MUL1, MUTYH, MVB12A, MXD3, MXRA7, MYADM, MYCBP, MYCT1, MYH14, MYH9, MYO1B, MYO1E, MYO9B, MYORG, MYPOP, NAAA, NAB2, NALCN, NALF1, NAP1L3, NAP1L4, NAPA, NAT14, NAT16, NCAM1, NCAM2, NCAPG2, NCK1, NCKAP1, NCLN, NCOA4, NCSTN, NDRG3, NDUFA3, NDUFB10, NDUFB2, NDUFB7, NDUFS1, NDUFS5, NECAP2, NECTIN1, NEDD1, NEDD9, NEK6, NEMP1, NES, NETO2, NFAT5, NFE2L2, NFIC, NFKBIB, NHSL3, NIFK, NIPA2, NKIRAS1, NLGN2, NLN, NMD3, NME2, NME3, NMNAT2, NMT2, NOL10, NOM1, NOP14, NOSIP, NOTCH3, NOTCH4, NPAS2, NPEPL1, NPY2R, NR2E1, NRBP1, NRDC, NRG3, NSG2, NSMCE3, NT5C2, NT5E, NUB1, NUDT1, NUDT10, NUDT16L1, NUDT7, NUMA1, NUMBL, NUP160, NUP205, NUP210, NUTF2, NXPE3, NXT1, NYAP1, OAT, OCEL1, OGA, OGDH, OLFML2A, OMG, OPA1, OPA3, OPHN1, ORAI2, ORC2, ORC5, OSBP, OSBPL6, OTUD6B, OTUD7A, P2RX6, PABPC5, PAFAH1B3, PAIP1, PAK5, PAM, PANK2, PAPOLA, PARP4, PARVB, PAXIP1, PBLD, PC, PCBP3, PCDH7, PCDHB8, PCMTD1, PCMTD2, PCNP, PCNX1, PCSK5, PCSK6, PCTP, PDCD5, PDE2A, PDE7B, PDE8B, PDGFC, PDIA6, PDRG1, PDZD4, PDZD8, PELI2, PELI3, PEX11G, PFKL, PFKP, PFN1, PGAP4, PGLS, PGM2, PGPEP1, PHACTR3, PHF11, PHF12, PHF14, PHPT1, PHYHIPL, PIANP, PIAS3, PID1, PIGG, PIGH, PIGK, PIGN, PIGW, PIH1D1, PIK3C2B, PIK3IP1, PIP4K2A, PITRM1, PKD2, PKNOX2, PLA2G6, PLAAT4, PLAGL2, PLCB1, PLCE1, PLCG1, PLCL1, PLCL2, PLD5, PLEKHA2, PLEKHG1, PLPPR1, PLPPR3, PLXNB2, PMEPA1, PMPCB, PMS2, PNKP, PNPT1, PODXL, PODXL2, POFUT1, POFUT2, POGLUT1, POLD3, POLL, POLR1F, POLR2D, POLR2I, POLR2J, POLR2L, POLR3C, POM121, POM121C, POP5, POU3F2, PPA1, PPARD, PPDPF, PPIE, PPIH, PPM1L, PPM1M, PPP1CA, PPP1R12B, PPP1R35, PPP1R3E, PPP2R2D, PPP2R3A, PPP3CB, PPP4C, PPP6R1, PRAG1, PRAM1, PRDX1, PREX1, PRKAA1, PRKAB1, PRKACA, PRKD3, PRKRA, PRMT1, PRMT2, PRMT3, PRPF18, PRPF31, PRPS2, PRR36, PSD, PSEN2, PSENEN, PSMA2, PSMA5, PSMA7, PSMB10, PSMB4, PSMC1, PSMD12, PSMD5, PSME2, PSME3, PSMF1, PSMG3, PTAR1, PTCH2, PTDSS1, PTGFRN, PTK7, PTN, PTOV1, PTPN12, PTPN21, PTPN9, PTPRM, PTRHD1, PUS7, PUSL1, PVR, PXMP2, PXMP4, PXN, PYURF, QPCT, QTRT1, QTRT2, R3HCC1L, RAB13, RAB18, RAB20, RAB27B, RAB3D, RAB3GAP1, RAB3GAP2, RAB3IL1, RAB40B, RAB4B, RAB9B, RABAC1, RABL3, RAD23A, RAD9A, RADX, RAE1, RAI2, RALA, RALB, RALBP1, RALGPS2, RAMP1, RANBP9, RAP2A, RASGRP3, RASSF1, RASSF8, RAVER1, RB1, RBAK, RBBP9, RBL1, RBM42, RBM43, RBMS2, RCN1, RDX, REEP4, RELL1, REPS2, RETSAT, REX1BD, RFFL, RFNG, RFT1, RFWD3, RFXANK, RGMB, RGR, RGS19, RGS6, RHBDL3, RHOC, RHOJ, RHPN2, RIC8A, RICTOR, RIMS2, RIN1, RINT1, RIOK3, RIOX1, RIPK1, RITA1, RND1, RNF112, RNF114, RNF135, RNF14, RNF144A, RNF150, RNF166, RNF19B, RNF2, RNF216, RNF34, RNPEPL1, ROBO2, ROBO4, RPA1, RPA3, RPAP3, RPE, RPF1, RPN2, RPS15, RPS24, RPS5, RPS6KA3, RRAGD, RRBP1, RSRC1, RSRP1, RTN1, RTP4, RUFY2, RUFY3, RUNDC3A, RUSC2, RUVBL2, S100A10, SACM1L, SAE1, SAMD14, SAMD4B, SAMD8, SAR1A, SATB1, SATB2, SBDS, SBNO2, SCAMP4, SCAMP5, SCD, SCG3, SCMH1, SCN1A, SCRT1, SCYL2, SDCBP, SDF2L1, SDHAF1, SDHAF3, SDHB, SEC11A, SEC24D, SEC61A1, SEL1L, SELENOI, SELENON, SELENOW, SEMA4A, SEMA4G, SEMA6B, SEMA6D, SEPHS2, SEPTIN11, SEPTIN3, SEPTIN7, SERAC1, SERINC5, SERP2, SERPINB6, SERPINE2, SERTAD1, SERTAD3, SET, SGMS1, SGSH, SGSM1, SH3GL1, SH3GL2, SH3GL3, SH3GLB1, SH3PXD2B, SHANK2, SHISA7, SHKBP1, SHMT1, SHROOM2, SHROOM3, SIAH2, SIKE1, SIPA1, SIPA1L1, SIPA1L2, SIPA1L3, SIRT1, SIVA1, SKI, SLC12A7, SLC15A3, SLC16A1, SLC1A1, SLC1A6, SLC25A12, SLC25A13, SLC25A16, SLC25A27, SLC25A39, SLC27A5, SLC2A4RG, SLC30A5, SLC30A6, SLC31A1, SLC33A1, SLC35A3, SLC35C1, SLC35D1, SLC35E1, SLC35F2, SLC35F5, SLC35F6, SLC38A12, SLC39A7, SLC4A3, SLC68A1, SLC71A2, SLC75A1, SLC8A3, SLC8B1, SLC9A1, SLC9D1, SLCO2A1, SLITRK1, SLITRK3, SLITRK5, SMAD7, SMAD9, SMARCD1, SMARCD3, SMARCE1, SMC4, SMC5, SMIM15, SMIM18, SMPD3, SMPD4, SMYD2, SMYD4, SNAP91, SNAPIN, SNRPA, SNRPC, SNRPD2, SNRPN, SNX21, SNX24, SNX32, SNX4, SNX6, SNX8, SOCS1, SOCS4, SORCS3, SOX6, SP3, SP8, SPARCL1, SPATA13, SPATA2L, SPCS1, SPCS3, SPHKAP, SPIDR, SPOCK1, SPOCK2, SPRED1, SPRED2, SPTBN2, SRA1, SRC, SRFBP1, SRGAP2, SRM, SRPRA, SRR, SRRM3, SRSF12, SSBP3, SSNA1, SSR1, SSTR1, SSTR2, SSU72, ST3GAL2, ST8SIA5, STAM, STAM2, STAMBPL1, STAT3, STAU1, STIM2, STK17A, STK24, STK33, STMN4, STT3A, STX10, STYX, SUB1, SUFU, SULF2, SUN1, SUPT3H, SUPV3L1, SURF4, SUSD4, SUZ12, SV2A, SYT9, TAF3, TAF6, TANC1, TANK, TAOK1, TAP2, TAPT1, TARBP2, TARS3, TAX1BP3, TBCB, TBCCD1, TBPL1, TCEA1, TCEAL1, TCEAL2, TCEAL5, TCIRG1, TCN2, TDP1, TENM1, TENM3, TENT2, TEP1, TERF2IP, TET1, TEX261, TFG, TFPT, TFRC, TGFB3, THNSL1, THSD1, TICAM1, TIE1, TIMM13, TIMM22, TIMM23B, TIPE1, TLCD3B, TLCD5, TLE5, TLK1, TM4SF18, TM9SF1, TM9SF2, TM9SF4, TMBIM6, TMCC1, TMCC2, TMCO1, TMED10, TMED4, TMED7, TMEM120A, TMEM121B, TMEM131, TMEM132C, TMEM140, TMEM147, TMEM150A, TMEM160, TMEM179, TMEM179B, TMEM208, TMEM214, TMEM216, TMEM218, TMEM222, TMEM237, TMEM243, TMEM248, TMEM254, TMEM255A, TMEM35A, TMEM43, TMEM54, TMEM63C, TMEM8B, TMOD3, TMSB4X, TMTC2, TMUB1, TMUB2, TMX1, TMX3, TNFAIP1, TNFRSF14, TNFRSF19, TNFSF12, TNPO1, TNRC6C, TNXB, TOGARAM1, TOP3A, TOR1A, TOR1B, TOX, TOX3, TP53, TP53I13, TPGS1, TRA2B, TRAF7, TRAFD1, TRAM1L1, TRANK1, TRAPPC10, TRAPPC3, TRIB2, TRIM14, TRIM17, TRIM24, TRIM36, TRIM4, TRIM56, TRIM69, TRIO, TRIP4, TRIQK, TRIR, TRMT2B, TRMU, TRNAU1AP, TRPC1, TRUB1, TSEN34, TSLIG1, TSPAN17, TSPO, TSPOAP1, TSPYL2, TSR1, TTC27, TTC3, TTI1, TTYH3, TUB, TUBB4A, TUBGCP2, TUSC3, TWNK, TXNDC15, TXNDC17, TYSND1, TYW1, U2AF1L4, UBA7, UBC, UBE2E2, UBE2J2, UBE2N, UBE3C, UBL5, UBR7, UBXN11, UBXN2A, UEVLD, UGT8, UMAD1, UMPS, UNC45A, UNC5A, UNC93B1, UPF2, UQCC1, UQCC5, UQCR11, URB2, UROD, UROS, USF2, USH1C, USP25, USP27X, USP28, USP32, USP4, USP42, USP46, USP48, USP49, USP51, USP54, UST, UTP15, UTP20, UTP4, VAMP5, VGLL4, VPS16, VPS26A, VPS37B, VPS45, VTI1A, VWA2, VWC2, VWF, WAC, WASF1, WASHC2A, WBP1L, WDR1, WDR19, WDR37, WDR4, WDR41, WDR83OS, WDR86, WIPF3, WIPI2, WIZ, WNT16, WNT7B, WRAP73, XRCC6, XRN2, XXYLT1, YPEL4, YTHDF1, ZBED6, ZBTB21, ZBTB48, ZC3H12B, ZC3HAV1, ZC4H2, ZCCHC24, ZDHHC11B, ZDHHC15, ZDHHC22, ZDHHC23, ZFP28, ZFYVE27, ZKSCAN5, ZMPSTE24, ZMYM4, ZMYND11, ZNF107, ZNF12, ZNF134, ZNF136, ZNF160, ZNF207, ZNF227, ZNF248, ZNF25, ZNF260, ZNF282, ZNF304, ZNF324, ZNF334, ZNF33A, ZNF354A, ZNF398, ZNF415, ZNF420, ZNF423, ZNF426, ZNF43, ZNF44, ZNF444, ZNF45, ZNF486, ZNF488, ZNF496, ZNF524, ZNF529, ZNF558, ZNF561, ZNF562, ZNF569, ZNF570, ZNF579, ZNF580, ZNF581, ZNF585B, ZNF616, ZNF655, ZNF677, ZNF681, ZNF691, ZNF746, ZNF784, ZNF787, ZNF791, ZNF800, ZNF804A, ZNF853, ZNFX1, ZNHIT1, ZRANB1, ZSCAN21, ZSCAN25, ZXDC, ZYX
